Paper: PMC11786710
Source: Rummagene, which extracts columns of genes from supplementary tables. Genes are given as human symbols even where the study used another organism, and not in the table's order.

Column: peerj-13-18451-s002.xlsx-supplemental_table_S2-Unnamed_3
Genes (23): CCR7, TBX21, KIT, PTPRC, CD24, CD74, CD34, CXCR3, CD38, NCAM1, CCR4, CCR6, IL7R, CD8A, CD27, CD33, IL3RA, SDC1, CEACAM8, CD19, CXCR5, CD14, CD4
